Paper: PMC9038980
Source: Rummagene, which extracts columns of genes from supplementary tables. Genes are given as human symbols even where the study used another organism, and not in the table's order.

Column: 12672_2022_489_MOESM2_ESM.xlsx-Sheet1-Unnamed_1
Caption: Additional file2 (XLSX 13 KB)
Genes (9): CHD9, CHD1, CHD7, CHD5, CHD6, CHD8, CHD4, CHD2, CHD3
